Gene lists read by software from the paper's tables and supplementary files (Rummagene). Names were converted to human gene symbols, whatever the organism studied; row order is not kept.

Genes (7): TLR6 CCL21 CXCL12 CCL2 IL10 TLR2 TLR4
Column: oncotarget-06-10592.nxml--Gene
Caption: Total RNA was extracted from purified CD**1**  The sequences of primers used for quantitative real-time PCRArginase-1IL-10TGF-βIFN-γTNF-αiNOSCCL2CCL21CXCL12TLR2TLR4TLR6

Paper: PMC4496378
